Paper: PMC11577197
Gene lists read by software from the paper's tables and supplementary files (Rummagene). Names were converted to human gene symbols, whatever the organism studied; row order is not kept.

Column: main.nxml-Table_4-Type_of_APM_Reference
Genes (8): ERAP1 ERAP2 HLA-A HLA-B HLA-C PSMB10 TAP1 TAP2
